Paper: PMC5995784
Source: Rummagene, which extracts columns of genes from supplementary tables. Genes are given as human symbols even where the study used another organism, and not in the table's order.

Column: mmc6.xlsx-cell_cycle_list_csv-Gene_Name
Caption: our statistical clustering analyses, we repeated all analyses after removing 280 known cell-cycle genes (**Table S5**)  Table S5. List of Cell-Cycle Genes Included versus Excluded from Analysis of Single-Cell RNA-Seq Data to Test the Effect on Cell Clustering, Related to Figure 6
Genes (278): ABCA5, ABHD10, ABHD5, ADGRG6, AHI1, AMACR, ANKRD46, ANP32E, AP2B1, ARHGAP19, ASCC2, ASF1B, ASPH, ATAD2, ATF7IP, ATN1, ATP6V1A, AURKB, BARD1, BBX, BCLAF1, BIRC3, BIRC5, BRCA1, BRD8, BRIP1, BTN3A2, BUB1, BUB1B, BUB3, C1GALT1, CASP2, CASP6, CCN2, CCNA2, CCNB1, CCNB2, CCNE1, CCNF, CDC20, CDC25A, CDC25B, CDC25C, CDC42EP4, CDC6, CDC7, CDCA3, CDCA4, CDCA8, CDK2, CDK4, CDK5RAP2, CDKN1B, CDKN2C, CENPA, CENPE, CENPF, CHAF1B, CHEK2, CIT, CIZ1, CKAP2, CKAP5, CKS1B, CKS2, CLK4, CLSPN, CNNM3, DCLRE1A, DCLRE1B, DDX11, DEPDC1, DHFR, DNAJB9, DNAJC13, DNAJC3, DNMT3B, DONSON, DST, DTL, E2F1, E2F5, E2F8, EAF2, ECT2, EFHC1, ETV1, EXO1, EXOSC9, EZH2, FAF1, FANCA, FANCG, FBXO11, FEN1, FN3KRP, FOSL2, FOXM1, FZR1, GATA2, GCLC, GCLM, GGA3, GIT2, GLI3, GMNN, GOT1, GPSM2, GTSE1, H1-0, H1-2, H2AX, H2AZ2, HAT1, HELLS, HIRIP3, HMG20B, HMGB2, HMGB3, HMMR, HSPB8, ICMT, IGF1R, ITGB3BP, IVNS1ABP, JPT1, KEAP1, KHDC4, KIAA0586, KIF11, KIF14, KIF22, KIF23, KIF2C, KIFC1, KLHL23, KPNA2, LARP1, LBR, LCMT2, LMNB1, LPP, LRRC17, LRRFIP2, MAD1L1, MAD2L1, MAN1A2, MAP3K6, MBNL2, MCM2, MCM4, MCM5, MCM6, MCM7, MELK, MET, MKI67, MLH3, MMP10, MSH2, MSH5, MSH6, MTHFD1, MYBL1, NASP, NDE1, NEDD9, NEIL3, NEK2, NFE2L2, NFYB, NPAT, NR2F1, NUP37, NUSAP1, PARP2, PBK, PCDH7, PCF11, PCLAF, PCNA, PDIA4, PEG10, PEX13, PHIP, PIMREG, PITPNC1, PKMYT1, PLK1, POLD3, POLE, POLQ, PPP1R10, PRC1, PRIM1, PRPS2, PSIP1, PSRC1, PTTG1, RAB23, RAB27A, RABGAP1, RAD1, RAD21, RAD51AP1, RAD51C, RAD54B, RAD54L, RANGAP1, RBBP6, RBBP8, RBM5, RECQL4, RFC2, RFC3, RFC4, RHOBTB3, RO60, RPA2, RPS6KA5, RRM1, RRM2, RSBN1, RUSC1, SAP30, SAXO6, SDC1, SEPHS1, SFPQ, SHCBP1, SKP2, SLBP, SLC24A1, SLC25A36, SLC38A2, SLC7A11, SMAD3, SMTN, SNN, SP1, SPAG5, SRGAP2, SSX2IP, STAT1, STK17B, SUCLG2, SUPT16H, TACC3, TDP1, TFDP1, TGFBR3, TIMELESS, TM4SF1, TMCC1, TMPO, TNFRSF10D, TOP2A, TOPBP1, TPX2, TREX1, TRIP13, TROAP, TTK, TTLL7, TUBB, TUBD1, TUBGCP3, TXNRD1, UBE2C, UBE2S, USP1, VANGL1, WDHD1, WEE1, XPO1, XRCC4, YEATS4, ZNF250

Column: mmc4.xlsx-Sheet_1-Gene_Name
Caption: passed quality control. Dimensionality reduction (ZINB-WaVE) and hierarchical clustering revealed three distinct cell clusters (**Table S3**)  Table S3. Table of All Genes Upregulated (by ANOVA with FDR-Adjusted p < 0.05; Variance > 3) in Clusters from Analysis in Figure 5. This List of Genes Is Represented in the Heatmap in Figure 5C, Related to Figure 5
Genes (540): AASS, ABCA12, ABLIM1, ACOXL, ACSL4, ACSL5, ADAMTSL1, ADGRF5, ADGRG6, ADK, ADRA2A, AFDN, AFMID, AFP, AGL, AGR3, AGT, AIRIM, AK4, AKAP13, AKR1B10, AKR1C2, AKR1D1, ALCAM, ALDH1A1, ALDH1B1, ALDH3A2, AMBP, ANGPT1, ANGPTL3, ANKRD1, ANOS1, ANXA1, ANXA4, ANXA8, APOA1, APOA2, APOB, APOH, APOM, AQP4, AR, AREG, ARHGAP10, ARHGAP6, ARHGEF28, ARHGEF38, ARL6IP5, ASAH1, ASAP1, ATP13A4, ATP1B3, ATP6AP1, ATP6V1H, ATP7B, ATP8A1, ATRAID, AXL, BEX1, BFAR, BICC1, BMP1, BMP3, BMP7, BNIP3, BTG3, C12orf75, C16orf89, C1orf116, C3, C3orf70, CALCOCO2, CAMK1D, CAMK2N1, CAPN2, CAPN6, CAPN8, CARD10, CCDC12, CCDC198, CCL20, CCND1, CD109, CD24, CD36, CD44, CD47, CD55, CD59, CD9, CDC42EP1, CDC42EP3, CDH1, CDH6, CEBPD, CELF2, CENPC, CEP70, CFH, CFI, CHCHD4, CHDH, CHID1, CHST2, CKB, CLDN1, CLDN4, CLDN6, CLU, CNTN1, CNTN3, COL11A1, COL27A1, COL2A1, COL4A6, COX15, CP, CPM, CPNE8, CRABP2, CREB3L1, CREB3L2, CRLF1, CRYZ, CSRP2, CSTA, CTCF, CTSH, CXCL1, CXCL17, CXCL5, CXCL8, CYP1A1, CYP1B1, CYP2U1, CYP3A7, DAB1, DCX, DCXR, DDAH1, DDX21, DHCR24, DHCR7, DHRS3, DKK1, DMAC1, DNAJC22, DOCK9, DPF3, DPYSL2, DSC2, DSE, DSP, DUSP5, ECI2, EFEMP1, EFNA1, EFNA5, EFR3B, ELAPOR1, ELOVL7, EMC10, EMP2, ENPP1, EPAS1, EPHA7, ERP27, ERP29, ESF1, ESYT1, ETS2, F3, F5, FADS2, FAF1, FAIM, FAM162A, FAM89A, FAR2, FASN, FAXDC2, FBLIM1, FCGRT, FGA, FGB, FGG, FKBP1A, FKBP2, FKBP5, FLRT3, FN1, FOLR1, FOXA1, FOXA2, FRAS1, FRMD6, FSTL1, FUCA2, FUNDC2, FUT8, FXYD2, G3BP2, GABRB3, GASK1B, GC, GDE1, GFM2, GGH, GGT5, GIPC2, GJA1, GLB1, GLCCI1, GLIS3, GLRX, GNS, GOLM1, GP2, GPAT4, GPC3, GPR155, GPRC5A, GPX2, GRHL1, GRK3, GSN, GSTA1, GSTA4, GUCA2B, GUCY1A1, HABP2, HCAR2, HDDC2, HEG1, HES1, HGD, HHEX, HIF3A, HLA-C, HMGB3, HNF4A, HOGA1, HOPX, HPGD, HSD17B11, HSD17B14, ID2, ID3, IDI1, IFT57, IGF1R, IGF2, IGFBP3, IGFBP4, IGFBP5, IL1R1, IL6R, INHA, INPP4B, IP6K3, IQGAP1, IRF2BPL, IRX3, ITGA6, ITM2C, JAG1, KCNJ16, KCNJ2, KLHL24, KRT7, LAMA1, LAMB1, LAMB2, LAMB3, LAMP1, LAMP3, LAMTOR2, LARP4B, LDAF1, LDHA, LEPR, LGMN, LGR4, LMO3, LMO4, LMO7, LOXL4, LPCAT1, LPL, LRATD1, LSAMP, LUC7L3, LUM, LYG2, MAL2, MAML3, MAN1A1, MAPK10, MBIP, MBNL1, MDK, MECOM, MEGF9, MET, METTL8, MFAP2, MGAT5, MGLL, MGRN1, MICA, MICAL3, MIMS2, MLPH, MMD, MMP14, MPC2, MRPL18, MSI1, MSN, MUC1, MXRA5, MYDGF, MYRF, NAA30, NAALADL2, NACC2, NAPSA, NDUFA5, NEDD4, NEDD4L, NEGR1, NEK10, NEU1, NFIA, NIBAN1, NID1, NKX2-1, NMU, NOTCH3, NPC2, NPNT, NPSR1, NR0B2, NRCAM, NREP, NRK, NT5DC2, NTS, NUCB1, NUCB2, ONECUT1, P3H2, PAH, PALLD, PALMD, PAPSS1, PAPSS2, PAQR8, PARM1, PCYT2, PDE3A, PDGFRL, PDIA3, PDIA6, PDZRN3, PEG10, PFKP, PGC, PIGT, PIK3AP1, PIP4K2C, PLD1, PLEKHB1, PLXDC2, PLXNA2, PON2, PPIC, PPP1R14C, PPY, PRKCA, PROM1, PROX1, PRR15L, PRSS8, PRXL2A, PSD3, PSMA2, PSTPIP2, PTK2B, PTN, PTPN13, PTPRG, QSOX1, RAB3B, RADX, RAI14, RALY, RAP1GDS1, RASSF4, RASSF9, RBMS1, RBMS3, RFLNB, RHOB, RHOBTB3, RNASE1, RNF145, RNF152, ROCK2, RP1, S100A10, S100A4, SAMD5, SAT1, SCARB1, SCD, SCGB3A2, SCHIP1, SCIN, SCNN1A, SDCBP, SEMA6A, SEPTIN10, SERPINA1, SERPINA5, SERPINA6, SERPINB9, SERPINF2, SERPING1, SESN3, SFRP5, SFTA2, SFTPB, SFTPC, SGK2, SGTB, SH2D4A, SH3BGRL2, SLC16A1, SLC16A7, SLC1A1, SLC25A15, SLC29A4, SLC2A1, SLC2A2, SLC38A2, SLC38A4, SLC43A1, SLC67A1, SLC7A11, SLPI, SMCO4, SMLR1, SNCA, SOX9, SPINK1, SPINK5, SPP1, SPRED2, SPRY1, SPSB1, SSR2, ST3GAL5, ST7, STARD4, STAT1, STEAP3, STEAP4, STK17B, STOM, STON2, SULF1, SULT1E1, SUSD4, SYCP3, TACC2, TACR3, TBC1D31, TBL1XR1, TCF7L2, TCIM, TCN2, TCOF1, TENM4, TENT5C, TESC, TF, TGFBR2, TGFBR3, THBD, TIA1, TINAGL1, TIPARP, TKT, TM4SF1, TM4SF4, TMED10, TMED9, TMEM147, TMEM178A, TMEM230, TMEM248, TMEM59, TMEM59L, TMEM9, TMEM98, TNFAIP2, TNFRSF10D, TOX3, TP53I3, TP63, TPM4, TPST2, TRIM2, TRNP1, TRPC6, TRPS1, TSC22D3, TUBA1A, UBASH3B, UGCG, VIL1, VKORC1, VTN, WASF1, WDR55, WFDC2, WIF1, XKRX, XTBD1, ZBTB16, ZC2HC1A, ZDHHC13, ZFP36L2, ZNF189, ZNF207, ZNF444, ZNF445, ZNF503, ZNF581

Column: mmc4.xlsx-Sheet_1-Gene_ID
Genes (539): AASS, ABCA12, ABLIM1, ACOXL, ACSL4, ACSL5, ADAMTSL1, ADGRF5, ADGRG6, ADK, ADRA2A, AFDN, AFMID, AFP, AGL, AGR3, AGT, AIRIM, AK4, AKAP13, AKR1B10, AKR1C2, AKR1D1, ALCAM, ALDH1A1, ALDH1B1, ALDH3A2, AMBP, ANGPT1, ANGPTL3, ANKRD1, ANOS1, ANXA1, ANXA4, APOA1, APOA2, APOB, APOH, APOM, AQP4, AR, AREG, ARHGAP10, ARHGAP6, ARHGEF28, ARHGEF38, ARL6IP5, ASAH1, ASAP1, ATP13A4, ATP1B3, ATP6AP1, ATP6V1H, ATP7B, ATP8A1, ATRAID, AXL, BEX1, BFAR, BICC1, BMP1, BMP3, BMP7, BNIP3, BTG3, C12orf75, C16orf89, C1orf116, C3, C3orf70, CALCOCO2, CAMK1D, CAMK2N1, CAPN2, CAPN6, CAPN8, CARD10, CCDC12, CCDC198, CCL20, CCND1, CD109, CD24, CD36, CD44, CD47, CD55, CD59, CD9, CDC42EP1, CDC42EP3, CDH1, CDH6, CEBPD, CELF2, CENPC, CEP70, CFH, CFI, CHCHD4, CHDH, CHID1, CHST2, CKB, CLDN1, CLDN4, CLDN6, CLU, CNTN1, CNTN3, COL11A1, COL27A1, COL2A1, COL4A6, COX15, CP, CPM, CPNE8, CRABP2, CREB3L1, CREB3L2, CRLF1, CRYZ, CSRP2, CSTA, CTCF, CTSH, CXCL1, CXCL17, CXCL5, CXCL8, CYP1A1, CYP1B1, CYP2U1, CYP3A7, DAB1, DCX, DCXR, DDAH1, DDX21, DHCR24, DHCR7, DHRS3, DKK1, DMAC1, DNAJC22, DOCK9, DPF3, DPYSL2, DSC2, DSE, DSP, DUSP5, ECI2, EFEMP1, EFNA1, EFNA5, EFR3B, ELAPOR1, ELOVL7, EMC10, EMP2, ENPP1, EPAS1, EPHA7, ERP27, ERP29, ESF1, ESYT1, ETS2, F3, F5, FADS2, FAF1, FAIM, FAM162A, FAM89A, FAR2, FASN, FAXDC2, FBLIM1, FCGRT, FGA, FGB, FGG, FKBP1A, FKBP2, FKBP5, FLRT3, FN1, FOLR1, FOXA1, FOXA2, FRAS1, FRMD6, FSTL1, FUCA2, FUNDC2, FUT8, FXYD2, G3BP2, GABRB3, GASK1B, GC, GDE1, GFM2, GGH, GGT5, GIPC2, GJA1, GLB1, GLCCI1, GLIS3, GLRX, GNS, GOLM1, GP2, GPAT4, GPC3, GPR155, GPRC5A, GPX2, GRHL1, GRK3, GSN, GSTA1, GSTA4, GUCA2B, GUCY1A1, HABP2, HCAR2, HDDC2, HEG1, HES1, HGD, HHEX, HIF3A, HLA-C, HMGB3, HNF4A, HOGA1, HOPX, HPGD, HSD17B11, HSD17B14, ID2, ID3, IDI1, IFT57, IGF1R, IGF2, IGFBP3, IGFBP4, IGFBP5, IL1R1, IL6R, INHA, INPP4B, IP6K3, IQGAP1, IRF2BPL, IRX3, ITGA6, ITM2C, JAG1, KCNJ16, KCNJ2, KLHL24, KRT7, LAMA1, LAMB1, LAMB2, LAMB3, LAMP1, LAMP3, LAMTOR2, LARP4B, LDAF1, LDHA, LEPR, LGMN, LGR4, LMO3, LMO4, LMO7, LOXL4, LPCAT1, LPL, LRATD1, LSAMP, LUC7L3, LUM, LYG2, MAL2, MAML3, MAN1A1, MAPK10, MBIP, MBNL1, MDK, MECOM, MEGF9, MET, METTL8, MFAP2, MGAT5, MGLL, MGRN1, MICA, MICAL3, MIMS2, MLPH, MMD, MMP14, MPC2, MRPL18, MSI1, MSN, MUC1, MXRA5, MYDGF, MYRF, NAA30, NAALADL2, NACC2, NAPSA, NDUFA5, NEDD4, NEDD4L, NEGR1, NEK10, NEU1, NFIA, NIBAN1, NID1, NKX2-1, NMU, NOTCH3, NPC2, NPNT, NPSR1, NR0B2, NRCAM, NREP, NRK, NT5DC2, NTS, NUCB1, NUCB2, ONECUT1, P3H2, PAH, PALLD, PALMD, PAPSS1, PAPSS2, PAQR8, PARM1, PCYT2, PDE3A, PDGFRL, PDIA3, PDIA6, PDZRN3, PEG10, PFKP, PGC, PIGT, PIK3AP1, PIP4K2C, PLD1, PLEKHB1, PLXDC2, PLXNA2, PON2, PPIC, PPP1R14C, PPY, PRKCA, PROM1, PROX1, PRR15L, PRSS8, PRXL2A, PSD3, PSMA2, PSTPIP2, PTK2B, PTN, PTPN13, PTPRG, QSOX1, RAB3B, RADX, RAI14, RALY, RAP1GDS1, RASSF4, RASSF9, RBMS1, RBMS3, RFLNB, RHOB, RHOBTB3, RNASE1, RNF145, RNF152, ROCK2, RP1, S100A10, S100A4, SAMD5, SAT1, SCARB1, SCD, SCGB3A2, SCHIP1, SCIN, SCNN1A, SDCBP, SEMA6A, SEPTIN10, SERPINA1, SERPINA5, SERPINA6, SERPINB9, SERPINF2, SERPING1, SESN3, SFRP5, SFTA2, SFTPB, SFTPC, SGK2, SGTB, SH2D4A, SH3BGRL2, SLC16A1, SLC16A7, SLC1A1, SLC25A15, SLC29A4, SLC2A1, SLC2A2, SLC38A2, SLC38A4, SLC43A1, SLC67A1, SLC7A11, SLPI, SMCO4, SMLR1, SNCA, SOX9, SPINK1, SPINK5, SPP1, SPRED2, SPRY1, SPSB1, SSR2, ST3GAL5, ST7, STARD4, STAT1, STEAP3, STEAP4, STK17B, STOM, STON2, SULF1, SULT1E1, SUSD4, SYCP3, TACC2, TACR3, TBC1D31, TBL1XR1, TCF7L2, TCIM, TCN2, TCOF1, TENM4, TENT5C, TESC, TF, TGFBR2, TGFBR3, THBD, TIA1, TINAGL1, TIPARP, TKT, TM4SF1, TM4SF4, TMED10, TMED9, TMEM147, TMEM178A, TMEM230, TMEM248, TMEM59, TMEM59L, TMEM9, TMEM98, TNFAIP2, TNFRSF10D, TOX3, TP53I3, TP63, TPM4, TPST2, TRIM2, TRNP1, TRPC6, TRPS1, TSC22D3, TUBA1A, UBASH3B, UGCG, VIL1, VKORC1, VTN, WASF1, WDR55, WFDC2, WIF1, XKRX, XTBD1, ZBTB16, ZC2HC1A, ZDHHC13, ZFP36L2, ZNF189, ZNF207, ZNF444, ZNF445, ZNF503, ZNF581

Column: mmc5.xlsx-Sheet_1-Unnamed_1
Caption: TTR, TF VTN, ALB, and FGB in the proximal conditions (Figures 6D and 6E; **Table S4**)  Table S4. Searchable Table of Analyzed Single-Cell RNA-Seq Data Showing Genes Differentially Expressed (FDR-Adjusted p < 0.1 by Negative Binomial Exact Test) in Each Cell Cluster, Related to Figure 6
Genes (6): C2, C3, C4A, C5, C6, C7
